Paper: PMC11816201
Source: Rummagene, which extracts columns of genes from supplementary tables. Genes are given as human symbols even where the study used another organism, and not in the table's order.

Column: animals-15-00363.nxml-Table_2-RJF_vs_HEP
Genes (6): KCNQ3, PSD3, SSBP2, MOG, PLAA, TCF25

Column: animals-15-00363.nxml-Table_2-Unnamed_2
Genes (7): PLAA, TCF25, MC1R, PSD3, KCNQ3, BECN1, PSME3
